Paper: PMC3875542
Source: Rummagene, which extracts columns of genes from supplementary tables. Genes are given as human symbols even where the study used another organism, and not in the table's order.

Column: pone.0085157.s002.xls-Sheet1-Name
Caption: was used to select the final set of 2,083 differentially expressed genes in BAT (**Table S2**)  Differentially expressed BAT genes. Table provides the mean (n=3) and standard error for each of the four collection points of all 2,083 genes that are differentially expressed in brown adipose tissue. The p-value generated from the DESeq analysis of deviance is also provided for each gene. A gene was considered differentially expressed and included in this Table if at least one collection point had at least 100 total counts, there was at least a 50% change between the collection points with the highest and lowest counts, and the FDR was less than 0.05. The p-value cutoffs for significance (FDR<0.05) was obtained from the Benjamini-Hochberg method. Gene names listed are the official HGNC and human UNIPROT designations. APR: April collection point; IBA: Interbout arousal collection point; OCT: October collection point; TOR: Torpor collection point; std. error: standard error. (XLS)  Click here for additional data file
Genes (2070): LYRM1, SLC27A2, GLUL, ZNF334, ATP2A1, HOXA3, PRDX4, FAM53A, CR2, HSCB, ORAI1, SH3GL2, CRISPLD1, RPL31, PKD1, SREBF1, PIM3, NCOA2, LAMA2, ZBTB35, NGDN, ISOC1, CRIP2, BTBD10, PHF12, POLN, TUBB2B, ARHGEF1, BLTP3B, MAT2A, ACSL1, DBP, HK1, GTF3C2, TRABD, KANK2, PDE8A, TCIM, MSI2, ARHGAP30, RPL37, FBXO44, SLC50A1, FBL, CIAO3, CPT2, NOP58, PRTFDC1, SOD3, PSMB9, TCN2, ZFP62, TAGLN, CACNA1A, AASS, DHRS4, ACIN1, SEL1L, SVIL, BIN1, PTDSS2, MORN2, SSH2, RPL18, CARNMT1, TRO, ATP8B2, ELAC2, NPM3, GMFG, NAPRT, HMCES, JOSD2, PRODH, PANK1, APIP, ATP2A3, PDE3B, RMDN3, ANKIB1, KIF3C, ARL5A, DNAJB4, ZFP57, TRMO, BICRA, KPNA2, NME3, FHIP1A, RPLP2, LENG8, RASL12, VLDLR, PRKAR2B, CLEC3B, MAOB, ABCC10, GLYAT, PDE2A, RARRES2, GALK2, PLIN2, DNAJA1, KMT2A, TCF20, KMO, PEX11G, RPL22L1, NDUFV3, USP54, UBR5, SPATA6L, SUCLA2, EIF2AK1, TOM1L2, NLRX1, FAM120C, DEAF1, NEB, SCAP, AUTS2, PSMB8, LIMS2, RPL37A, IPPK, MICALL1, CNNM2, COL16A1, KDM6B, C3, GON4L, ECM1, SLC35A1, GSTM5, KIF21A, PEX3, SNRPF, ZNF707, CTSC, PEAK1, FGD5, XPC, DUSP16, PPP1R3F, MOSPD1, EEF1A1, MACF1, HADH, CLCN4, CYBC1, BCAP31, CD302, PAQR9, RPL28, WRNIP1, PAPSS2, THAP4, HNRNPH3, DNAJC5, CBFB, SERPING1, OPTN, RAB8B, KIAA0930, ALDH1A1, UBE3C, GPBP1, SMAD3, BDH2, WDR90, ACSF2, RILP, PJA1, GATA2, CLEC4G, TP53BP1, UPF1, RPL17, ETHE1, SLC68A1, ZNF670, BICRAL, SLC66A2, ARHGAP24, OSBPL1A, METTL22, GRN, CACNA1H, TMED5, FASN, BCAR3, RPL14, MIDN, PLEKHH3, LAMP5, AZIN1, PTGDS, PRKD2, ITGBL1, PYHIN1, ABCA6, VSIG4, KIF16B, TENM4, AFAP1, RHOBTB3, SMARCD2, TSPAN6, CUL4B, CDKN2C, SNX4, ZNF646, TSPAN12, FKBP1A, LRCH1, PCCB, TAX1BP1, SDC2, KHDRBS3, MEIS2, RBMX, CKMT1A, RPL27, ACLY, DBT, EML3, AVPI1, HPGDS, PLAAT3, AAK1, STARD5, MMD, ZNF692, MDN1, SERPIND1, RPS4X, FCN1, DMD, ANKRD16, SLC25A17, BCAT2, NUDT22, PAFAH1B3, RRAGD, CDKN1C, DUSP3, CASTOR1, ANKRD44, MRAP, FAM149B1, PPP1R10, SRI, GBE1, CTNNAL1, CRIP1, PPOX, EFEMP1, SSC5D, PDZD2, SAFB, LTA4H, MARCHF5, TUBGCP3, ITPR2, PAM16, ZNF470, PCK2, HINFP, CLK2, FRYL, FMO2, C4orf46, IL17RA, CXXC1, DAB2, KIAA0586, CRLS1, LRRC8B, TTLL4, DDX27, PGK1, PDIA5, THADA, H3-3B, SSR1, LGR6, PKDCC, SIRT7, GMNN, TBC1D4, GSTO1, PREX1, SLC2A4, LDLRAP1, HEXA, ZNF574, COL9A3, HLA-C, TPI1, SRSF6, ERI2, LIG4, NRF1, LRP6, UXT, RPS26, TNS2, WFS1, ABTB2, EVI5L, EPHX2, SCGB1A1, RBP5, MAPK9, CDK4, OTOF, RCN1, BAX, CDC42EP3, PUM3, RSBN1L, ATP8A1, LRPAP1, DNAAF5, BPGM, NEU1, PAPSS1, NR1D1, DHX16, VASN, XPOT, VAT1, UBL7, ICA1, ARHGEF6, VSIR, TNFSF12, TSEN34, MTMR12, ZNF385A, TTN, RAI14, ZBED5, ENPP1, FZD4, KCTD9, ANKRD13A, TMOD1, COQ10A, DHRS7, OMA1, TFB2M, OGDHL, RPL10A, TIAM1, HNRNPH1, DHTKD1, SGCD, EHHADH, RPL27A, AGPAT2, TUFM, RPL10, DEGS1, NUPR1, F3, FOLR2, SPP1, UCP1, KLHL9, STAU2, ACO1, EIF5A2, AIFM2, LMBR1, MEIOB, DDX39B, DLL4, SAP30L, TSC22D1, PBLD, APOE, KCNIP3, DOK7, ADGRF5, PIM1, LUM, CYC1, ELF1, AMACR, SYNE1, CYGB, CAMK2G, SKI, AMOTL2, GNS, RPN2, PAICS, RPL3, OSMR, NDST1, GSTP1, GNAQ, HLA-DPA1, ESRRG, RASSF4, SLC7A7, EML2, SPARCL1, UQCRC1, RPL6, PDE4DIP, TMCO6, PINK1, HSPE1, CUL7, COBLL1, APPBP2, MCM7, SCPEP1, C1R, ZBTB47, RPL29, RIDA, YARS2, CSF1, ADRB1, SF3B1, MAL2, CDC14A, ID3, ARMC9, UBE2J2, VGLL4, NUDT18, UAP1, CNN3, ACAD10, PCDHGA4, PAN2, RPS27A, DGKZ, ATF7IP, SEMA4C, PMPCB, ZC3H12C, ALPK3, LONRF1, OXSM, ZBED4, CNPY3, FBXO28, IGLL5, LRBA, MICAL1, TPD52L1, HSPH1, TARDBP, KCMF1, ZNF329, SLC25A46, LRIG3, H2AC25, SLC37A4, FBRS, GPRC5A, TRUB1, HCAR1, SRM, RPS29, PXMP2, MYO5B, SOD1, SEMA6D, RAVER2, ZNF251, ABCG2, WDR18, SPRY4, MINK1, PALD1, GSTM1, ACYP1, MYL1, EIF4A2, MYBPC1, RIT1, STK38L, CYP51A1, ZDHHC19, RNMT, TPM1, CDK2AP2, MAOA, UBE2R2, RNASE4, GNPTG, RPL22, ZFYVE26, PSPH, TOB2, MRRF, HYI, RPL3L, CFLAR, PBX1, PPP4R1, GABBR1, SMAD4, SMARCA1, SLC52A1, FRY, ASAP3, CECR2, HSD11B1, MYBPC2, TNNT3, SORBS1, ZBTB38, TMEM242, PKM, CD200, CUBN, ECH1, DIPK1A, THOP1, PCYOX1, B3GAT3, BST1, ANKH, ACOT6, SH2D4A, MRPS18A, HMGB3, RASA3, TMPRSS7, PWP2, CYB5D1, PLXNA3, PPP3CA, RETSAT, POLR1H, RNLS, BUD13, MFN2, PMPCA, MAP3K4, CTSF, HNRNPUL1, BTNL9, NFIX, ADA, DCAF4, TGFBR2, RPS13, PITPNC1, FAM81A, AKAP11, MYL9, AKNA, NHSL3, CDV3, CYP4B1, RPL38, SNURF, TKT, STRADB, KLHL20, PCSK5, SLC29A4, RCAN2, S100A13, RFLNB, MANF, C2CD3, TRA2A, LONP2, NID1, TMEM52, IL16, GPAM, MORC3, CAB39L, HTRA3, BCL9, LSR, ZNF512, MID1IP1, GK, UBA7, FMNL1, DECR1, CRYL1, ATOX1, ZBTB7A, GRK3, BEX2, ZFYVE19, MSRB1, RPL23A, C6orf136, TP53, SUMF2, CD74, RPS8, MRI1, DLC1, JMJD7, ECHS1, RARG, DDB1, CIDEC, RDH13, GAB1, MCF2L, SLC25A22, CBX4, RNF128, RAB3A, SLK, ST3GAL5, BDH1, HIPK1, ADI1, CDC26, SAV1, EPB41L1, PDCD10, SLC6A6, MS4A6A, UBN1, LIMA1, BCL6, SECISBP2L, OAT, IGLL1, MIMS1, MST1, ANP32B, PELI3, ANKRD28, ABCA9, NDUFA9, ATXN2, ZNF227, BAG2, PMP22, AP1G2, SH3PXD2A, ZBTB1, HEXIM1, MCM3, C1S, DGKD, ASL, DOCK8, OSBPL8, JUNB, NIT2, APOLD1, LDHA, ALAS1, NCOA1, ADSS1, SRRM2, IGSF8, RPS15A, FGFR1, CTSV, ACAT1, GOT2, PRKCE, ZFAND3, SLC7A5, TNFSF13, GTF2H4, FEM1B, PRDX2, TNFRSF9, PDHX, CTSZ, TBC1D7, C1orf198, TNNI2, AKAP8L, RABEP1, STIP1, NEMP2, RPL7, PHACTR1, IQGAP2, USF3, SEMA4F, GRSF1, MESD, DLST, PLEKHG5, ZNF280D, SDR42E1, SPATA6, IL10RB, IRAK1, CHODL, GNPAT, VAV2, GJB1, TMEM65, FAHD2A, NMNAT1, TAP1, HSD3B7, PFKM, UCP3, NAGK, DSE, DDX23, LSM2, CYP20A1, GALM, SERHL2, CERS4, CPNE6, STK40, YJU2B, RRP9, FADS3, FAM13A, EXOSC5, ASAP2, ADAMTS5, CMA1, ACVR2A, PCDH12, E4F1, EPC2, SCCPDH, MARK1, NNT, VSIG10L, USP30, PHC1, ERMP1, STOML1, CIBAR1, IGFBP4, MTF1, XDH, IPO5, CLDN5, CHD2, CLK1, IGSF21, AMMECR1L, RNASEH2A, ASS1, RTL5, KANK3, MSANTD2, FSAF1, LAPTM5, SUOX, FH, PNRC1, HYAL2, TMEM63B, REEP4, USP22, CSRP2, CAVIN2, C1QB, CMPK1, NDN, RPRD2, PPP2R3B, ARHGEF17, TRIP11, ANKRD29, SLC25A36, MME, NSMAF, TRMT2A, HK2, COL5A3, PFKFB1, LDAF1, CYRIB, RBM14-RBM4, AMOT, ACADL, ITGA7, PSD3, ZMYND11, HAGHL, CYCS, RGS7BP, RPS19, FXYD1, TNXB, SLC26A6, CPSF7, KLHL13, ASIC4, FXYD3, CARMIL1, TRA2B, USO1, PCBP4, CLOCK, ORC3, PPP1R12B, ST3GAL3, GPCPD1, RRAS, CASTOR2, MTSS2, TMEM132B, RPN1, THRA, GYG1, GDPD5, LNX1, ITPK1, BHLHE41, NFKBIE, CCNG1, NCOA5, METTL25B, CCDC22, TSPAN4, SETD1B, ZHX2, SLC12A2, CCDC183, CLN3, YAP1, DAPK2, EXT1, NCK2, SEPTIN5, RHOQ, COL14A1, KLF10, SIRT3, CEP104, PYGM, TANGO2, CFAP68, ALDOC, NTRK3, CAT, PIGF, AP1S2, VCL, DIABLO, GUF1, PPP4R3A, IRF1, NDUFA10, RPL5, ABHD18, AQP1, SGPL1, MOSPD2, ERBIN, PPP1R18, RPS9, DOCK10, CERT1, KAT7, EDEM3, ARMC12, MTA3, AKR1C1, ZNF839, DDHD1, ABCC1, ACTR8, TMEM100, IFI35, MRPL52, RPS12, RBM10, THTPA, CDKN1B, MNDA, PPID, DOP1B, THG1L, SH3D19, CSK, CD1A, ACADM, MAPRE3, CA4, SLC25A20, SLC67A2, TMT1A, METTL23, FCER1G, GTF2IRD2B, ENDOD1, SNRPG, PTPN6, SNRPD2, RRS1, LPCAT3, INPP5D, TCEA3, RNF5, ERF, TMEM183A, NUDT7, GTF2IRD1, REEP1, CREBBP, CA1, IDO1, EFR3B, SLC16A13, ABCA8, BOC, WDR82, PDCD6, LSP1, HEYL, B9D1, FBXL3, UBE2E2, RPS7, GIGYF2, FNDC1, TRPM7, SPRY2, PCK1, ETNPPL, COMMD1, FN3K, SOCS2, ANGPTL2, PDLIM5, KMT2E, BMP2K, ZBTB4, HMOX2, EIF1B, ANK2, RPS11, FBXO10, GALNT13, SRSF3, ANXA5, ATP5F1A, DDX41, ADIPOR2, RPS25, SIPA1, TMEM245, DTX3, PHRF1, TPM2, FANCA, RPL26, SLC1A5, FBF1, RPL23, ZFP36L1, TM7SF2, TMEM143, CDON, NCK1, PTGR2, CGNL1, NLRC4, VWCE, NDRG2, RICTOR, ADH5, DDOST, ANKRD50, SCYL3, PPWD1, GRAMD1B, FAM174C, NACC1, WDR93, MMP15, SLC8B1, GSTA4, WDR7, MAF, LIMD1, ALAD, GGH, SCN7A, LRRC59, ITGAV, SLC35C1, PTBP1, SPCS3, GLMN, DXO, NINL, MRPS18B, CAPN15, VAMP2, CCDC80, ZCCHC7, ZNF232, CETP, TYMS, SLC20A1, MKS1, METTL26, PRDM15, ITM2C, F13A1, CHMP4A, RNF13, HMGN2, PPP2R2A, EPDR1, TIPIN, PIK3R1, KLHL33, OSBPL3, ESPN, NFIA, RTCA, C14orf180, RBIS, SPECC1L, HDHD2, TBC1D8, TMEM161B, CCDC85A, RPS3A, BANP, BMP1, TMEM39A, LMBR1L, NUMA1, CIB2, PTBP3, ZNF665, INF2, ATF3, SERPINB9, CYB5R4, PDGFRA, FABP3, DPAGT1, RPS16, SFXN5, ANXA3, KIAA1586, PLP2, SKIL, SPARC, JAM2, AGFG2, LIME1, CPT1A, PDLIM7, RACK1, STBD1, ZER1, NXN, PODN, EIF5, LY6H, ABHD14B, TPCN1, ACACA, SPG7, PLIN5, MSRB2, RARS2, TCTN1, LMO2, MLF1, KIZ, BRI3BP, EHBP1L1, PLCD3, ZFP1, TMEM47, RNPC3, STX4, ZFHX3, RAD9A, YWHAB, REX1BD, CDK8, PTMA, EME2, APOD, CD68, ZNF667, PNN, POSTN, MUC6, TMEM115, TIMM50, MRPL35, RPS17, TUBB2A, EIF4G3, HSPB6, HSPA8, PCYT1A, MAPK12, C1orf35, TCF15, CLIC5, DHRS3, NDRG4, UBR3, LTBP1, KLHL2, GUSB, CYP2J2, PPP1R12A, RDM1, AMD1, ECM2, COBL, PIGP, GNL3L, JHY, PDP2, RPL39, SRA1, SLC12A7, NUDT12, PRDM5, DIP2B, OS9, ATPSCKMT, TPT1, KCNN1, CRACR2B, UCK2, ITIH4, GNAI1, PEX13, PCNX4, RPL19, ATAD3A, P3H4, PDLIM3, CNP, RPS23, ARID1A, TSC22D3, HPS3, CCDC160, SREBF2, SMCHD1, AOC3, SMTNL2, TMEM38B, RXRG, AMOTL1, THAP1, TBC1D2B, SLC36A2, PARP14, TIMD4, XYLT1, MLLT6, RPL21, EFEMP2, PCGF1, ZBTB40, GPAT4, MARF1, PER3, CUEDC1, SRGN, NAP1L1, INSIG1, PLEKHH1, NKIRAS2, HMG20A, EPB41, PNLIP, GLRX3, CITED2, ATP6V0A1, SUCLG2, CD1D, TMEM38A, DUSP1, KTN1, ATL3, TTC38, CD209, TEDC1, MYOM1, IRF9, PDE8B, CTBP2, HMGCL, ACOT9, SAFB2, CCDC186, HMGN1, ADGRV1, FGF11, ATP6V1D, TPST2, TOR3A, IER2, ELL2, NRP2, RGMB, DLK1, UPF2, PTGES3, JUP, SLC28A3, ANKMY2, DNAJA4, ABCA2, AMIGO1, REXO4, TGFB1, APBA3, PPRC1, RASD1, EXOSC4, BSCL2, EPRS1, SEMA4G, ABHD3, HADHA, ACOT2, CKMT2, CEP63, PRKN, RALGAPA2, IFI16, TMEM106B, SLC29A1, FTSJ1, CDKN1A, MCAM, PDE4A, ADISSP, ANO6, GULP1, RUFY4, JPT1, SLC9A8, PPCS, OXCT1, RPS14, SERPINH1, IQCJ-SCHIP1, MEGF9, KYAT3, IDH3A, FAU, MPHOSPH8, ID2, MYO5A, DDIT3, NMI, ELOVL7, CHAMP1, ACTN1, PHLDB2, ACAD8, PSTPIP2, WDFY2, MTR, ZSCAN29, RABGGTB, MS4A4A, NR3C1, MSRA, ABHD6, KIF1C, ACAA1, YWHAZ, DNAJC11, NISCH, RPS15, CLEC2L, STMN4, ST7, RAPH1, SCRN1, PSEN2, GAB2, MACO1, CFH, PEX5, ZC4H2, HSF4, RYR1, RPL13, SHISA4, ATP1B1, STAT2, ST6GAL1, SEC16B, ENG, PHOSPHO1, C19orf12, RPL36A, DPF2, ANAPC11, CBX7, THRB, EPB41L3, SFXN4, PLXNA2, NNAT, AEBP1, ZNF623, PDK4, CA3, MYH1, DDIT4, NR4A1, CYSTM1, ISCU, SLC25A51, LIPA, TTLL5, C22orf23, PCDHGC3, ACTA1, ATXN7L3, JCHAIN, PPM1D, MRPL19, RPLP0, PREX2, GFM2, EXOSC3, LPIN1, XIAP, LCP1, DCN, ATG7, AOC2, DDO, MYO18A, PLIN3, ADIPOQ, ACOT1, ABL2, PCNX1, DPP7, VKORC1, FCGR2B, PPM1K, DIP2C, ADCK1, ADD3, MARCHF3, SRPX, DNAJB1, PREP, MASP2, HNRNPM, GOLGB1, PABPC1, ANGPTL8, PHGDH, EHD4, FOS, GMFB, RPL34, STK11IP, COL4A1, AP2A2, RESF1, KLHDC8B, KIAA1217, ACSS2, SNRPD1, RPL35A, MREG, SWT1, WDR6, YKT6, LMTK2, HDDC3, NFE2L2, RPL18A, QRSL1, CCN1, MYH11, CIAO2A, MET, NME4, IDH2, IMPDH2, M6PR, SLC7A1, USP24, ZNF106, B4GALT1, UCP2, ABHD5, USP53, METRN, SPATA20, THNSL2, NCEH1, POLR1C, SLC15A4, SLC25A44, PLIN4, DOC2B, SEPTIN9, SPEN, RFNG, ALDH2, KLHDC7A, HERC2, OGA, LYVE1, SGK3, ATP7A, ARL6IP5, PMVK, CMBL, INTS7, MRPL1, CKB, C18orf54, VPS39, ABLIM2, PLA1A, RNF6, CLPX, ZNF175, FBXO8, PIGV, ADAMTSL4, NFIL3, ASPA, RGL3, COL4A2, DDR2, BBS5, UTP3, AOX1, RUSC2, PRADC1, RNF167, RPS2, SYNE2, TAF4, ATP6V1G1, PDGFB, GSDMD, ALDH16A1, EGLN3, CRY1, DZANK1, POLD4, TBC1D10B, PYGO2, FOXN2, MYL11, DPT, RPL11, C4BPA, FARP2, PLCD1, CLTC, PPP1R15B, GSTM4, TMEM9, PPAN-P2RY11, IL11RA, GORASP1, BRD10, CCDC17, RPL35, GSN, FLNC, TIGD2, TTC7B, MYCT1, ACADS, GTF3C5, INSR, GKAP1, ZNF264, PHKA1, ACTA2, HIRIP3, ZMIZ1, PPM1H, GRHPR, CALM3, PXMP4, ZNF267, ATP5F1B, EMP2, PLVAP, FAHD2B, AADAT, ACTN3, PNKP, RPS20, ARAP1, WIPF3, GADD45GIP1, ASIC1, GSTT1, ABCA7, ATP5MC1, GDI1, RPLP1, DPYD, RNF217, UQCRC2, ZC3H11A, BCKDHB, APBB2, ENPP2, COL5A1, GFER, R3HCC1L, MCRIP2, YLPM1, KLHL12, PARN, PIKFYVE, SSX2IP, PDIA4, HMOX1, RUFY1, PPP1R36, JADE2, ZNF189, RPS3, CHM, KIFC3, NPR3, PPTC7, TMCO4, CASP4, TYW1, COL3A1, TIA1, PQBP1, ZKSCAN5, ZNF263, SH3BP5L, RBM14, ACSF3, SLC27A1, CEMIP2, MTPN, CLMN, AKAP12, PFKFB4, CYP2D6, GSTA3, SEC22B, SIK1, FAM219A, MIPEP, MEPCE, NPL, SMC3, TMPO, TRMT112, AKR1C4, CMYA5, SERPINB1, EPB41L5, EPG5, CELF4, TMTC1, PPP3CC, GPR55, APEH, AHR, GMPR, RPS6KA5, IGSF22, THEM4, ACAT2, ABCD2, FGD1, KCNC2, RPL9, IVNS1ABP, VEZF1, PSKH1, DPH5, CCPG1, APP, LMCD1, MED22, SERP1, ME1, STK17A, MRPS28, NYNRIN, TIGD7, MSL2, RPS6KA3, RGL1, CEP95, SH3BP2, MOCS2, SNTA1, RBM12B, ADORA1, IVD, CPLX2, EHD2, YWHAH, RPL30, FILIP1L, PNPLA4, HEATR1, ARFGAP3, IFIT3, LBH, DOCK1, TEX2, B4GALT3, ARID5B, ALKBH6, TGFBI, PHKB, ADAMTS9, CARMIL2, VCAM1, NOL3, TNFRSF10A, C1QC, SIX5, RIPK1, USP16, SLC25A4, CFAP74, EGR1, DTNA, LOXL1, USP36, RASD2, KIF13A, TMEM131, SH2D7, SNTB1, LGALS8, CLDN15, NDEL1, IGFBP5, PCED1A, DMXL2, TRNP1, RFK, DPCD, PTPRC, ABCC5, TMEM205, FAM193B, ACAD9, GRPEL2, PPP2R2D, RILPL1, HP, IRS1, KREMEN1, TAOK2, ANKFY1, UBL3, CIAO1, PRR13, THOC1, PLEKHM1, IGF1R, APBB1, RAPGEF5, BCL3, TMSB10, SMPD2, AACS, PFKP, SPIRE2, CRTAP, CFAP410, BRI3, RHOB, DISP1, SPHK2, ARHGAP45, SLC26A7, LPL, INKA2, MOGS, AFF1, PLA2G4C, FUBP1, SRPK1, SLC16A1, C1QTNF1, ADAM22, BHLHE40, PRPF3, D2HGDH, PTPA, TOE1, CLYBL, SLC22A5, SPECC1, ACOT7, LPAR4, MAPKAPK3, CHKA, NDUFAF2, ABLIM1, MEAK7, NPM1, TARBP2, CDC25B, MRPS23, DCAF7, ZFYVE21, PDK1, SYN1, ARGLU1, TECTB, LMOD1, ACSS1, RGS3, FTL, TTLL3, IFNAR2, PHLPP2, ESRP2, UTP14A, FOXRED2, SSR4, RBM6, MCUB, PTDSS1, KIF1A, TTBK2, PRPF38B, B4GALT4, PDK2, NAA16, MAP3K5, OBSCN, CD63, AKAP8, PCDHGA11, CTSS, CNBD2, OSCP1, SGCB, PRPF39, ALKBH2, MRPS17, LYZ, HECTD1, PRAF2, NEDD9, BMAL1, LRP12, BTG1, PTEN, ATXN1L, XBP1, LIN37, DMTN, DAG1, APPL2, USP46, P2RX6, CLIP1, GNA12, ATF7, HLA-DRA, ARHGEF3, MOV10, TNNC2, NXF1, ZGPAT, NTPCR, CCDC149, RPS18, APH1B, GRAMD4, ADCY4, SP1, IMMP2L, ARHGDIB, NFATC3, FNDC4, BPNT1, MCRIP1, FKBP5, ZNF395, PARM1, SLC2A1, MECR, PUDP, SPOCK2, CHRNB1, RASSF1, SNRPA, FGL2, SRSF7, MGA, HECA, SENP7, ERGIC1, HNRNPA1, GMIP, PDE9A, PLXDC2, AGBL5, H1-2, ABI3BP, RSRP1, ACOT4, MAGED2, RPL13A, HMGCS2, KRR1, IL6ST, FASTKD4, PPARD, CROT, DESI1, MGST1, UHMK1, ETAA1, ETFDH, PCF11, GHR, DEPP1, C1orf105, DOK1, ITGA1, C8orf82, TMEM165, IRF2, CCDC3, PRPF40B, RAB43, HNRNPD, FDPS, PLEKHF1, CA2, STAG1, SGF29, KLF2, BRIX1, ESR1, NOP53, ABCD3, PSAP, KDM1B, CBLB, CYB561, SMIM14, ZNF519, MGP, DDX17, ADRB3, ENOSF1, HERC3, RPS6, ITPR1, FGF13, MAP2K4, SLC43A2, ZBTB11, SP100, C2orf42, CNTNAP1, PFN1, KCNA5, LAMB3, JAG1, HLA-A, COX6C, ELF4, TNFRSF1B, CDH19, YBX2, IDH1, NFS1, ABL1, TPPP, HEMK1, HADHB, WDR47, CES3, PAX8, GGCX, SYNPO2, KLHL21, ZNF143, PRKACA, SPATA13, ERAP1, HLX, ZNF473, CNPY2, RPF2, WASF3, KIAA1143, HTRA1, GNG11, IL2RG, HPDL, SMTN, PI16, RPUSD1, EIF4EBP1, DNAJC13, GHITM, TERF2IP, TJP1, ADAMTSL5, HLA-G, MECP2, ACTN2, RBM3, AOPEP, FDXR, LBR, SLC36A1, CSF1R, GPATCH4, AK1, PPARGC1A, WDR74, EIF1, RB1CC1, KCNIP2, ITGB2, RPL41, SPTY2D1, MIGA2, CES1, CACTIN, BNIP1, ARAP3, ACAP3, BZW2, DGKE, CST3, PEX7, ST8SIA5, PRELID3B, CLEC16A, TMCC2, GPX8, IFRD2, POLR2A, TRAPPC11, MLYCD, SELENOH, IDH3G, LRWD1, ANKRD12, RPL7A, PHYH, DNAJC28, ZFP3, CIAPIN1, JUN, KAT6A, MYH4, BLTP3A, NEO1, SYNC, IL17RC, BIRC3, PROSER1, LIFR, TIPARP, ZNF182, TGFBR3, MINDY3, ZNF3, PLCB1, FBXO21, TNRC6C, SPIRE1, STX7, RPS27, KCNA2, ECE1, ACER3, CUTA, RPL32, RANBP9, FGFR3, MLXIPL, ADGRA3, MAPK8IP2, ACSM5, LUC7L3, SRXN1, SEPTIN1, MTHFR, MTOR, CTDSP2, IRF3, CRISPLD2, LIX1, EPAS1, ARPP19, MOB3A, NPFF, TRIM28, RPS24, RPS5, TTPA, ARF3, ADAMTS1, ZNF584, ANXA2, CCSER2, PRLR, YWHAG, C4B, NDST2, BSDC1, ECI2, PARP1, TSPAN9, QTRT1, KIFC2, LPAR6, ANKRD52, PNPLA2, PHF19, MRPL46, HDAC7, LENG1, PROM1, PLA2G7, PTPRF, VWA8, ISOC2, DVL2, STEAP3, FHIP2B, TMEM108, PSME4, FNBP4, BPHL, CBS, SNRNP48, ST6GALNAC6, PCNA, ECHDC3, NCOR1, ENO3, CORO1A

Column: pone.0085157.nxml--Gene
Caption: involving these gene products, but some of the more extreme cases are highlighted in **Table 4**  Differentially expressed BAT genes showing highest expression in AprilASS1FCN1ACSF2BCAT2SLC1A5IGFBP5ALDH1A1IGLL1GSTM5IGLL5HP
Genes (11): SLC1A5, IGLL5, GSTM5, IGLL1, HP, ACSF2, BCAT2, ALDH1A1, IGFBP5, FCN1, ASS1
